Paper: PMC12317386
Gene lists read by software from the paper's tables and supplementary files (Rummagene). Names were converted to human gene symbols, whatever the organism studied; row order is not kept.

Column: CAS-116-2055.nxml-TABLE_1-CH_mutation
Genes (7): ASXL1 DNMT3A JAK2 SF3B1 SRSF2 TET2 TP53
